Source: Rummagene, which extracts columns of genes from supplementary tables. Genes are given as human symbols even where the study used another organism, and not in the table's order.

Genes (7): CANT1, CTBP1, DCXR, DECR1, FRAT1, NDUFV1, PDAP1
Column: main.nxml-Table_1-Gene

Genes (11): ATP5PF, F10, F11, F12, F2, F3, F5, F7, F8, F9, MAMLD1
Column: mmc1.pdf-0-Unnamed_0

Genes (9): CANT1, CTBP1, DCXR, DECR1, FRAT1, GPX4, NDUFV1, SORD, TNFRSF18
Column: mmc1.pdf-1-Gene

Genes (75): ABCF3, ACAA1, AKT1, ALDH6A1, ALDH7A1, ALDOC, ANO1, ARRB1, ATP6V0A1, AXIN1, B4GALT3, BATF, BLNK, BLZF1, BZW2, CANT1, CDH1, CEBPA, CHMP2A, CNOT3, CSRP1, DCXR, DECR1, DEPTOR, DHCR7, DNAJC17, DNPEP, ELF3, ERBB2, F7, FASN, FRAT1, GCAT, GCH1, GPR26, GREB1, HDAC11, HES1, ITPKB, KSR2, LRSAM1, MAP3K9, MAPK3, MTHFD2, MYBL2, NAT1, NDUFA6, NDUFB7, NDUFC2, NDUFV1, NF1, NLK, PIK3C2B, PIK3R3, PIPOX, PON3, PPP2R5A, PRKD2, RHOB, RIPK2, SDF2L1, SLIRP, SMG7, SORD, SPTLC2, TBX2, TIMM17B, TLE2, TNFRSF18, UBE4A, ZBTB46, ZGPAT, ZNF217, ZNF263, ZNF629
Column: mmc5.xlsx-S5_-_GCH1-Table_S5_-_Gene_list_-_GCH1_nearest_neighbors_related_to_Figure_5

Paper: PMC11416655
